Paper: PMC8017013
Gene lists read by software from the paper's tables and supplementary files (Rummagene). Names were converted to human gene symbols, whatever the organism studied; row order is not kept.

Column: 41467_2021_22200_MOESM7_ESM.xlsx-Supp_Figure_4a-Unnamed_1
Genes (13): GABRB3 FGB SCRT2 GABRA5 ORM1 GABRB2 POU4F2 FGA NEUROD1 TFAP2D FGG KRT20 PAEP

Column: 41467_2021_22200_MOESM7_ESM.xlsx-Supp_Figure_4b_5-Unnamed_1
Genes (27): BCL2A1 HLA-G CCL3 PTPRC SLAMF1 CCL4 FCGR2B CD70 POU3F3 SPN SRGN DIO3 IFNG MNDA IL2RA TYROBP CCL1 CCR2 EVI2B LILRB1 NCKAP1L TNFRSF13B GIMAP8 MZB1 CASR IL17A LGALS14
